Gene lists read by software from the paper's tables and supplementary files (Rummagene). Names were converted to human gene symbols, whatever the organism studied; row order is not kept.

Genes (6): ALKBH5, FOXP4, FTO, METTL14, METTL3, VIRMA
Column: jcav15p6232s1.pdf-0-ShRNA

Paper: PMC11540497
